Gene lists read by software from the paper's tables and supplementary files (Rummagene). Names were converted to human gene symbols, whatever the organism studied; row order is not kept.

Genes (5): GTF3C1, DOT1L, KANK1, CCDC146, ZNF710
Column: 41467_2024_Article_55356.nxml-Table_2-Gene

Genes (6): PTPRN2, SLC6A1, RAB7A, EXOC2, TRIO, SYT11
Column: 41467_2024_55356_MOESM1_ESM.pdf-3-Gene; 41467_2024_55356_MOESM1_ESM.pdf-3-HGNC_Symbol

Genes (9): SHISA6, SNX9, GABBR1, ALK, DGKI, STAU2, PTEN, AKT1, CHRNE
Column: 41467_2024_55356_MOESM1_ESM.pdf-4-Unnamed_0; 41467_2024_55356_MOESM1_ESM.pdf-4-HGNC

Genes (57): SKI, IRS2, ZNF710, SLC25A18, SMARCAL1, RAPGEF1, FHL2, GTF3C1, SAMD12, NUP214, PXDN, KLHL3, CD38, EXOC2, TXNIP, DTNA, CCDC146, TRIM8, HEBP2, SLC7A9, FNDC1, NT5C2, DAB1, CACNA1I, DRC8, CYB5R5, POLR1A, RAB7A, NAP1L4, SEPTIN9, ITGA4, PTPRN2, GLI3, WEE1, PTK7, PIK3CA, LHFPL2, FKBP5, KLF9, FAM168A, INPP5D, SLC6A1, CMIP, DOT1L, MTCL2, PGBD5, FSTL4, EGFL7, PBRM1, TRIO, PTGR2, MYEF2, DNMT3A, PARVA, FAM171A1, KANK4, KANK1
Column: 41467_2024_55356_MOESM7_ESM.xlsx-Sheet1-Unnamed_11

Genes (61): HEBP2, NR2C2, RHPN1, DISP3, DBP, FAM171B, PCNT, KLF9, RBMS3, SHISA6, CCDC126, AGBL1, STAU2, ALK, E2F5, MOB3A, RALGDS, ZNF710, SGSM3, PRDM11, POLR3B, SHMT2, KANK1, BICD2, ZMIZ1, GABBR1, CYP3A43, MEX3B, GFI1, TNFAIP3, TMEM71, RAPGEF1, LMNB1, SEPTIN9, DOT1L, PREX2, SNX9, ASCC3, CYS1, CCDC146, ZNHIT3, GTF3C1, PDE4B, GUCY2D, AKT1, NR1D1, DRC8, HSPBAP1, SLC26A4, PSD3, DHX36, GMPPA, HSDL1, ARRDC2, DGKI, PGLYRP2, SLC7A9, PHLPP2, TLN1, RUNX2, ZNF780B
Column: 41467_2024_55356_MOESM8_ESM.xlsx-Sheet1-Unnamed_11

Genes (67): KAZN, FRMD4A, LHPP, IFT140, UBAP1L, PHACTR2, SEMA6B, NUTF2, CHPF2, ITGA8, GLIPR1L2, MAGI2, DENND1A, FMNL2, DGKH, USP39, CAPN12, GRB10, MYOM2, NHERF2, ZBTB7A, MED16, RSF1, HDAC9, PIK3R5, MAD1L1, PRPSAP1, NAP1L4, B4GALNT3, APBA1, TTLL10, UBE2F, CRIM1, RORA, TNFRSF21, TPO, BCAR3, HS3ST3B1, ZNRF2, SH3PXD2A, GNGT1, PLCH2, MSLN, FETUB, GLP1R, ERBB3, RMC1, FAM53A, TRIM31, GRM4, DUS1L, CSMD3, SEC31A, CAMSAP2, MCF2L2, NRF1, SKI, FBXL2, FAM228B, TNS3, DIAPH1, ETV6, RASA3, CCDC32, INPP5A, ATP2B2, ITPRIP
Column: 41467_2024_55356_MOESM17_ESM.xlsx-Sheet1-Unnamed_16

Genes (69): SEMA6B, ZNRF2, ITGA8, DGKH, GLIPR1L2, CSMD3, DENND1A, RSF1, RASA3, HDAC9, CRIM1, INPP5A, MAGI2, SH3PXD2A, UBAP1L, FETUB, CHPF2, CYFIP1, GRB10, MYOM2, FMNL2, SKI, ERBB3, ITPRIP, BCAR3, KAZN, HS3ST3B1, GLP1R, TTLL10, TNS3, C17orf100, RORA, NUTF2, CAPN12, PRPSAP1, DUS1L, UBE2F, GNGT1, TRIM31, APBA1, MSLN, FBXL2, MED16, MCF2L2, SEC31A, CAMSAP2, TNFRSF21, NHERF2, GRM4, ATP2B2, LHPP, USP39, FAM228B, RMC1, NRF1, TPO, DIAPH1, CCDC32, MAD1L1, B4GALNT3, IFT140, PIK3R5, ZBTB7A, FAM53A, PLCH2, ETV6, NAP1L4, PHACTR2, FRMD4A
Column: 41467_2024_55356_MOESM17_ESM.xlsx-Sheet1-Unnamed_18

Genes (116): LUZP2, DNMT3A, MYH7B, USP48, EPOP, PIK3CA, SKI, WNT6, NCEH1, HSPB8, HMGN2, NAT2, EGFL7, FOXO3, EVI5L, RAB11A, STARD13, AGL, TXLNA, DDX19A, DNAJB13, RNF144A, APLP2, IRS2, SPN, SLC7A11, NPR3, POLR1A, SLC7A9, PACSIN1, L3MBTL1, COX7B2, KDM4C, PTGER4, SLC32A1, NETO2, MEX3B, ABHD16A, HKDC1, CAPN5, DTNA, CXCR1, DAXX, PIEZO2, PSMD1, SMARCAL1, MVB12B, CPT1A, CELSR1, ROBO2, HTR7, FAM167B, CAPZB, XRCC1, GPR61, TSSK4, PARVA, GDF10, PTPRN2, PRTG, FNDC1, ARID3A, ELF5, PKNOX2, NAPRT, CSRNP2, SRRM2, HDAC4, COA1, CHST11, RAB7A, GREM2, LMX1B, KLK7, NFIC, SERPINE2, EDN1, POLR3GL, OPRD1, DOT1L, MAS1L, MAGI2, PCLAF, GAREM1, BNC1, CACNA1G, CEACAM19, DDX1, DAB1, VMP1, PBRM1, WNT3A, TXNIP, PPP4R4, SLC6A1, SOX6, SLC8A1, NUBPL, MUC4, ST6GALNAC3, GTF3C1, RBP4, PLEKHS1, THBD, TNS3, ATE1, GLI3, TMEM63A, SPATA18, CCDC146, CYC1, HIF1A, SLC25A21, C1orf21, NR4A3, ZNF688
Column: 41467_2024_55356_MOESM18_ESM.xlsx-Sheet1-Unnamed_3

Paper: PMC11850842
